Gene lists read by software from the paper's tables and supplementary files (Rummagene). Names were converted to human gene symbols, whatever the organism studied; row order is not kept.

Genes (23): ADGRL2 AJAP1 CALB1 CCL2 CEP15 CSF3 DMRTA2 GDA INHBA KRT19 LYPD1 MAGEA2B MAGEA6 MGST1 PLBD1 PRSS2 PRSS3 PXDN RPL39L SERPINA1 SMOC2 TMT1A VTCN1
Column: 13046_2016_Article_284.nxml--GeneSymbol
Caption: 20 genes with a score ≥11 according to the ExPlain™ tool is shown Table **3**  Top 20 lists of upstream key molecules in lung metastatic versus non-metastatic HNSCC cellsFOSJUNBFOSL1PPARGIRF8IRF1CBPIRF4ISGF3GIKK-betaFOXA2IRF7NR3C1JUNDSrc-isoform1IRF2beta-cateninc-Myc-isoform1MKK4betap38alpha

Genes (14): FOS FOSL1 FOXA2 IKBKB IRF1 IRF2 IRF4 IRF7 IRF8 IRF9 JUNB JUND NR3C1 PPARG
Column: 13046_2016_Article_284.nxml--Key_molecules

Paper: PMC4709939
